Gene lists read by software from the paper's tables and supplementary files (Rummagene). Names were converted to human gene symbols, whatever the organism studied; row order is not kept.

Genes (7): CXCL10, HGF, ICAM1, IL31, IL7, TNF, VCAM1
Column: media-1.xlsx-Supplementary_Table_1-Biomarker

Paper: PMC12621908
